Paper: PMC12674334 (part 1 of 3)
Gene lists read by software from the paper's tables and supplementary files (Rummagene). Names were converted to human gene symbols, whatever the organism studied; row order is not kept.

Column: LABT_A_2295931_SM2354.xlsx-MS_profile_0-Unnamed_10
Genes (494): A1CF, AARD, ABCC11, ABCC2, ABCC6, ABCG5, ABCG8, ACE2, ACKR4, ACLY, ACSL6, ACTG2, ACTL10, ACTN2, ADAM12, ADAMTS18, ADAMTS19, ADAMTS2, ADGRE1, ADGRG7, ADGRV1, AGMO, AGPAT2, AGPAT4, AHSP, AKR1C3, ALB, ALDH1B1, ALOX12, ALOX12B, AMER3, ANKRD26, ANKRD33, ANLN, ANO2, ANPEP, ANXA13, AOC1, APOL3, AREG, ARHGEF5, ARL14, ARPP21, AS3MT, ASS1, ATP2C2, ATP7B, B4GALNT2, BCL6B, BCR, BEST4, BMP1, BMP5, BMP8A, BPNT1, BTN1A1, BTN3A3, BTNL2, C16orf46, C4BPA, CA12, CABP1, CACNA1E, CACNA1G, CACNA2D2, CACNA2D3, CACNA2D4, CALCA, CALR, CAPN5, CASP1, CATSPERZ, CCDC116, CCDC180, CCDC68, CCDC80, CD248, CDC42BPG, CDCA7, CDH13, CDH17, CDHR2, CDS1, CEBPE, CELA1, CFAP206, CFH, CGN, CHCHD6, CHGB, CHMP4C, CHP2, CHRD, CHRNB2, CIDEB, CILP2, CIMAP3, CLCA2, CLCA4, CLCNKA, CLDN2, CLEC18A, CLTRN, CLXN, CNGA3, CNNM2, CNTN2, CNTNAP5, COCH, COL14A1, COL20A1, COL28A1, COL2A1, COL5A3, CORO2A, COXFA4L3, CPA5, CPAMD8, CPZ, CRACD, CRACDL, CREB5, CRHBP, CRMP1, CRYBG2, CSTA, CT83, CTH, CYP4F2, DAB1, DCBLD1, DCN, DEPDC7, DHRS11, DIO2, DIRAS1, DMRTA1, DNAAF11, DNAH7, DNAJA4, DRD1, DSC2, EDA, ELAVL3, ELFN1, ENPEP, EPPK1, EREG, ERICH4, ESRRB, ESYT3, ETV1, F2RL3, FADS6, FAM135A, FBN2, FBXO39, FCGBP, FFAR2, FLRT3, FRMD1, FYB2, FZD3, GABRB2, GABRG2, GAL3ST1, GALNT16, GAP43, GAS2L2, GATA6, GCAT, GDA, GDPD1, GDPD3, GHSR, GLRA3, GP6, GPR149, GPR85, GPRC5C, GRAMD1C, GSTA2, GSTO1, GUCY1A2, HABP2, HAPLN4, HAS2, HENMT1, HHLA2, HMX3, HNF1A, HNF4A, HNF4G, HRH4, HTR1D, HTR2A, HTRA3, HYDIN, ID1, IFT74, IGF2BP1, IL20RA, IL33R, INSIG1, IQCF3, IQCF5, IRF6, ISLR2, ISX, ITGB1BP2, IZUMO2, JHY, KCNJ9, KCNQ1, KCNQ3, KCNS1, KCNT2, KIF21A, KIF25, KIT, KLHL4, KNDC1, KRT5, KRT8, LAMA1, LBP, LGALS3, LHFPL1, LILRA6, LIPH, LLGL2, LNX1, LOXL2, LPL, LRRC19, LRRC31, LRRC37A2, LRRC73, LRRTM4, LY6H, MAGEA10, MALRD1, MAP3K21, MDGA1, MEGF9, MEIS3, MFSD2A, MISP, MME, MMP1, MMP16, MNX1, MOGAT2, MORN5, MPPED2, MPZL2, MS4A10, MS4A7, MSMO1, MSR1, MSX2, MXRA5, MYH14, MYL9, MYLK3, MYO15B, MYO1D, MYO7B, MYRFL, NAGS, NBPF6, NCAM2, NDST4, NEFH, NEFL, NEFM, NHSL3, NKX2-2, NLGN4X, NLRP6, NMRK2, NPC1L1, NPY2R, NR1I2, NT5E, NTN5, NUDT12, OCLN, OCRL, OLFML2A, OPRK1, OR10A3, OR2B6, OR52W1, OTOA, OTOG, P2RX1, P4HA2, PABPC1L2A, PALS1, PARP15, PCDHA6, PCDHGA6, PCNX2, PCSK5, PCSK6, PDCD1LG2, PDE1A, PDYN, PEG10, PF4, PHF7, PI3, PIP5K1B, PIPOX, PIRT, PIWIL4, PKHD1L1, PLA2G4F, PLD1, PLEKHB1, PLEKHG4B, PLEKHG6, PLPPR4, PLS1, PLSCR2, PNLIPRP2, PNMT, PNPLA3, POF1B, PPARGC1A, PPP1R17, PPP2R2C, PRKG2, PRND, PRR19, PRRG2, PTCD2, PTGDR2, PTPN3, PTPRR, PYY, QRFP, RAB26, RAB27B, RAB3C, RAB6B, RBM46, RBM47, RBP2, RETNLB, RFPL4A, RGS3, RHOU, RIGI, RIMKLA, RIPPLY1, RNF152, RNF180, ROR1, RPH3A, RSAD2, RTL4, RTN1, RTP4, S100G, SAG, SC5D, SCCPDH, SCG3, SCGB1C1, SCIN, SCN3A, SCN7A, SEMA4G, SEMA6D, SFRP1, SH2D4A, SH3RF1, SHH, SLC10A2, SLC13A2, SLC1A1, SLC27A2, SLC28A1, SLC2A5, SLC44A4, SLC51A, SLC5A1, SLC5A7, SLC60A1, SLC67A1, SLC6A20, SLC6A8, SLC7A3, SLC7A7, SLC7A9, SLIT1, SLPI, SMARCD3, SMCO3, SMPX, SOAT2, SOWAHB, SPATS2L, SPDEF, SPIN4, SPIRE2, SPOCK1, SPON1, SPRY3, SRPK3, ST6GAL2, ST8SIA3, STK31, STK32B, STX19, STXBP5L, SULF2, SV2C, SYCP1, SYT14, SYT17, TAC1, TAFA1, TAS2R40, TBX3, TCF21, TCN1, TDRD6, TENM1, TESMIN, TEX14, THBS3, THSD7A, TIGD1, TIGD4, TINAG, TLCD4, TLCD5, TLR5, TMC4, TMC5, TMEM125, TMEM130, TMEM144, TMEM178B, TMEM208, TMEM236, TMEM244, TMEM252, TMEM253, TMEM37, TMEM45B, TMEM61, TNFSF15, TNS4, TOX3, TRIB3, TRIM10, TRIM15, TRIM67, TRIM72, TRO, TRPC1, TRPM4, TTC22, TUBA3C, TUBB3, TUFT1, TULP2, UACA, UGT2A3, UNC13A, USO1, USP33, VDR, VGF, VILL, VIP, WDR64, WIPF3, WNT2B, WNT4, WWC1, XPNPEP2, YIPF7, YPEL1, ZMYM5, ZMYND12, ZNF141, ZNF416, ZNF587, ZSWIM2

Column: LABT_A_2295931_SM2354.xlsx-MS_profile_1-Unnamed_9
Genes (743): AADAC, ABCA10, ABCA3, ABCB1, ABCC4, ABCD2, ABHD14B, ACBD3, ACE, ACSBG1, ACTC1, ADAM21, ADAM22, ADAMTS16, ADCY1, ADH1C, ADHFE1, ADTRP, AFP, AGMAT, AGXT2, AIPL1, AK9, AKAP19, AKR1C1, AKR1E2, ALDOC, ALPI, ALS2CL, AMN, AMT, ANKAR, ANKRD34B, ANKRD34C, ANKS4B, ANO4, APLNR, APOBEC1, AQP8, ARHGEF19, ARHGEF28, ARHGEF37, ARSL, ASB13, ASCL3, ASL, ASMT, ASPNAT, ASZ1, ATP1A3, ATP8A2, AVPR1A, B3GAT1, BAIAP2L2, BCAM, BEX2, BEX4, BOLL, BPIFB3, BRINP1, BTN1A1, C10orf90, C11orf52, C11orf65, C12orf56, C17orf67, C19orf18, C1QTNF3, C1QTNF8, C2orf80, C2orf81, C3orf52, C4orf54, C8G, CA7, CACNG3, CACNG6, CALB1, CAMK2B, CAPN14, CARD14, CARTPT, CBLN4, CCDC102B, CCDC141, CCDC152, CCDC172, CCDC178, CCDC30, CCKBR, CCN4, CCN6, CD2AP, CDH10, CDH19, CDH7, CDHR5, CELA2A, CELF4, CERS3, CES1, CETN1, CHRDL2, CHRNA3, CHRNB4, CHST9, CIMIP2B, CITED1, CITED4, CKAP2, CKB, CKM, CLCA4, CLCN2, CLDN11, CLDN15, CLDN34, CLDN6, CLDN7, CLDN9, CLRN3, CNKSR1, CNKSR2, CNPY1, CNTN3, COL11A2, COL6A5, COL6A6, COL9A3, COX7B2, CPO, CPVL, CPXM2, CRABP1, CRH, CRIP1, CRIPTO, CROCC, CRYBB2, CTBS, CTNNA3, CTRB1, CTRB2, CTSO, CTXN1, CYP2J2, DAO, DEFB128, DEGS2, DENND2B, DGAT1, DGKK, DHDH, DIPK1C, DISP2, DIXDC1, DLX1, DLX3, DNAAF6, DNAH12, DNAJB7, DOK6, DPEP1, DPP10, DPRX, DPT, DQX1, DRAXIN, DRC1, DROSHA, DTX3L, DUSP9, DYNLT5, EBF4, ECM2, EEF1A2, EFCAB3, EFCAB6, EFEMP1, EFHC1, EFS, EIF2D, EIF4E1B, EIF5, ELFN2, ELMOD1, ELOVL6, ENPP3, ENTPD8, ENTREP2, EPGN, EPHA6, EPHX4, EPS8L3, ESPN, EVPL, FAAH, FABP6, FAIM2, FAM131C, FAM171B, FAM181A, FAM187A, FAM222A, FAM228A, FAM228B, FAM43B, FASN, FAT3, FBXO2, FBXO48, FGD6, FGF1, FGF22, FGFBP1, FHDC1, FLT4, FMO3, FOXD3, FOXD4L1, FOXH1, FOXI2, FRMPD2, FSIP2, FTCDNL1, FUT3, GABRB3, GAL, GAL3ST3, GALNT17, GALNT9, GALR3, GARIN2, GASK1B, GATA5, GBA3, GDF10, GDF2, GDF3, GFAP, GFRA3, GFRAL, GGT1, GGT6, GIMD1, GLDC, GLOD5, GLRA2, GLS2, GLTPD2, GNAT2, GPAT3, GPLD1, GPR156, GPR20, GPR37L1, GPR6, GPRIN2, GPT, GREB1, GRIA3, GRM1, GRP, GSDMB, GSDMC, GSTA1, GSTM1, GUCA1A, GUCA1B, GUCA2A, GUCA2B, GZMA, H1-6, H1-8, H2AC4, HAMP, HAP1, HAPLN1, HAPLN2, HBB, HCRTR2, HDAC11, HHATL, HHIP, HLA-DRB1, HNF1B, HOATZ, HOMER1, HOXD10, HPCAL4, HR, HRC, HRH3, HSD17B2, HTR3B, IFIT1, IFIT2, IFIT3, IFNGR1, IFNL3, IFNLR1, IGF1, IGFBP6, IGSF11, IGSF21, IGSF23, IL12A, IL17B, IL17D, IL4, INA, INPP5J, INSC, INTU, IQCF2, IQCM, IQSEC3, IQUB, IRF7, IRS4, IRX4, ISG15, ITGA11, ITGA4, ITIH2, ITSN1, IYD, KCNA5, KCNJ13, KCNK15, KCNK2, KCNK9, KCNN3, KCTD14, KCTD16, KHK, KIRREL3, KISS1, KLC3, KLHL31, KLHL34, KLHL40, KLK10, KLK13, KRABD4, KRT20, KRT33B, KRTAP10-6, L1CAM, LAMB4, LAMP5, LCE3C, LCMT1, LEAP2, LEUTX, LGALS2, LGALS4, LGI3, LILRA6, LMOD2, LRAT, LRP2, LRRC17, LRRC36, LRRC37A2, LRRC51, LRRC66, LRRD1, LRRIQ3, LRRN1, LRRN4, LRRTM1, LTBP4, LUM, LYG2, MACC1, MAGEA10, MAGEB16, MAL, MAOB, MAP6, MAPK10, MB21D2, MBD3L1, MC4R, MDH1, ME1, MEIKIN, MEP1A, MEP1B, MEX3A, MFAP5, MFSD2B, MGAM, MGST1, MGST2, MIDEAS, MINAR1, MIP, MLC1, MLNR, MNS1, MPV17, MPZ, MRGPRX2, MROH5, MROH7, MS4A5, MSMP, MT-CO1, MT-CO2, MT-ND2, MTNR1A, MUC13, MYADM, MYBL1, MYO15A, MYO1A, MYO1E, MYPN, NAALADL1, NALF1, NBPF6, NCAM1, NCAN, NDUFAF8, NES, NHERF4, NKAIN1, NKX2-8, NKX3-2, NKX6-1, NKX6-2, NME5, NMU, NOL4, NOSTRIN, NOX3, NPPA, NR1H4, NR1I3, NRXN2, NSG2, NTS, NTSR1, NWD2, NXF2, OAS1, OASL, OCM, OMD, OPN5, OR10A3, OR10A4, OR13F1, OR1A1, OR1J4, OR2D3, OR2G6, OR3A1, OR4C6, OR4D9, OR4F21, OR4K1, OR4K15, OR4K2, OR4M1, OR51F1, OR51I2, OR52B4, OR52E2, OR52H1, OR6C3, OR6C75, OR8A1, OR9G4, OR9I1, OSR2, OTX2, OVOL2, OXTR, P2RX3, P2RY2, P2RY4, PAAF1, PABPC1L, PAGE3, PAMR1, PARVA, PAX3, PC, PCDH15, PCDHA7, PCSK2, PDE6C, PDXK, PDZK1, PEAK3, PECR, PFN3, PGC, PHEX, PHF21B, PHOSPHO1, PHOSPHO2, PI16, PIK3C2G, PIMREG, PIPOX, PKHD1L1, PLA2G1B, PLAC1, PLAC8L1, PLAG1, PLB1, PLCB3, PLEKHG7, PLEKHN1, PLG, PLP1, PLPP2, PLPP4, PLS3, PMEL, PMP22, PNMA8A, PNMA8B, POM121L2, PPP2R3A, PRAP1, PRG3, PRPH, PRR13, PRR15, PSMA8, PSPH, PSTPIP2, PTGFR, PTH2R, PTK6, PXT1, PYCARD, PYROXD2, RAB17, RAB9B, RAD51AP2, RALYL, RANBP3L, RAPGEFL1, RARB, RBP1, RBP3, RDH16, RDH5, REC114, REEP6, RESP18, RFX6, RGR, RHO, RHOD, RHPN1, RNASE7, RP1L1, RPL10, RS1, RTP3, RXRG, SACK1G, SAMD11, SAMD15, SATL1, SCD, SCG2, SCML1, SCN4A, SCRG1, SDCBP2, SDSL, SEMA3B, SEZ6, SGIP1, SHISA9, SI, SIGLEC11, SLC13A1, SLC13A3, SLC15A5, SLC18A2, SLC18A3, SLC1A4, SLC2A7, SLC30A3, SLC34A3, SLC35G1, SLC39A5, SLC44A3, SLC51B, SLC5A11, SLC5A4, SLC6A4, SLC7A10, SLC7A3, SLCO1C1, SLITRK2, SLITRK6, SLPI, SMIM10L2A, SMIM18, SMIM22, SMIM24, SMLR1, SMTNL2, SMYD1, SNCA, SNX24, SOHLH1, SOX10, SOX3, SOX30, SPA17, SPAM1, SPDYC, SPMIP4, SPOCD1, SPRY1, SREBF1, SST, SSTR2, STAR, STMND1, STPG2, SUCNR1, SULT1E1, SULT4A1, SYCP2, SYCP2L, SYNDIG1L, SYNE4, SYNPO2L, SYT16, SYT5, TAL2, TAS2R10, TBX20, TDRD9, TEKT2, TEX13A, TFF1, TFF2, TFPI, TH, THBS4, THRSP, TIMP4, TLX2, TM4SF4, TM7SF2, TMC3, TMEM132B, TMEM139, TMEM179, TMEM182, TMEM200A, TMEM63C, TMEM72, TMIGD1, TMOD2, TMPRSS2, TMPRSS5, TMPRSS7, TMSB15B, TNFAIP6, TNNC2, TNNI3, TNP2, TNXB, TPPP, TPPP3, TPTE2, TRIL, TRIM29, TRIM6, TRIM7, TRIM71, TRPC5, TRPM3, TRPM5, TRPM8, TSHR, TSLP, TSPAN8, TTC29, TTLL12, TTPA, TTR, TUBA1C, UBA1, UBA2, UBE2QL1, UBE2U, UBTFL1, UCHL1, USH1G, USP17L2, USP2, USP51, UTS2B, VIL1, VWC2, VWC2L, VWDE, WDR38, WDR86, WFIKKN2, WNT3A, WWTR1, XIRP2, XKR4, XKR9, YBX2, ZAR1, ZBBX, ZDHHC11, ZFP82, ZFPM2, ZIC5, ZIM2, ZMAT1, ZNF141, ZNF17, ZNF232, ZNF268, ZNF304, ZNF311, ZNF365, ZNF425, ZNF536, ZNF548, ZNF574, ZNF606, ZNF736, ZSCAN30

Column: LABT_A_2295931_SM2354.xlsx-MS_profile_2-Unnamed_9
Genes (629): AANAT, ABCA4, ABCC4, ACTA1, ACTL6B, ACVR1C, ADAMTS5, ADGRF4, ADGRL3, ADIG, ADORA1, ADPRHL1, AFAP1L2, AGT, AJAP1, ALDH9A1, ALOX15, ALOXE3, ALX3, AMBP, AMPD1, ANGPTL5, ANHX, ANKDD1B, ANKEF1, ANKRD10, ANKRD26, ANKRD53, ANKUB1, APCDD1L, APOBEC2, APOC2, APOC4, APOL6, AQP7, ARL3, ARMH1, ART5, ARX, ASB10, ASB18, ASIC1, ASMT, ASPHD1, ASPRV1, ATOH7, ATP12A, ATP4A, ATP4B, ATP8A2, AURKC, AVPR2, B2M, BAD, BARHL2, BARX2, BEND4, BEX2, BFAR, BFSP2, BHMT, BIRC7, BMP10, BPGM, BRINP3, BTG4, BTN3A3, C1orf105, C1orf162, C1orf94, C2orf92, CA3, CABP7, CASP14, CATSPER3, CATSPER4, CAV3, CBR1, CCDC116, CCDC144A, CCDC160, CCDC179, CCDC181, CCDC185, CCDC30, CCDC39, CCDC42, CCDC73, CCK, CCL14, CCL16, CCNI2, CD164L2, CD36, CDC20B, CDKL3, CDKN2D, CDO1, CDRT4, CERKL, CFAP53, CFAP97D1, CHADL, CHRNA4, CHRNA5, CHRNB3, CHST15, CIB4, CIDEC, CISD3, CKLF, CLDN1, CLDN19, CLEC9A, CLPS, CLVS2, CMTM1, CNBD2, CNR2, CNTNAP2, COBL, COL4A6, COL9A1, COX8C, CP, CPA4, CRHR2, CRP, CRYAA, CSRP2, CTXN2, CYP4B1, CYP4F2, CYP4F3, CYTL1, DCDC2, DCST1, DDI2, DDO, DEFB1, DEFB115, DEPDC4, DEPP1, DGAT2, DISP3, DKKL1, DLGAP1, DLL3, DMBX1, DMC1, DMRTC2, DNAH1, DND1, DOK3, DPP7, DPPA2, DRC11L, DRC5, DRP2, DSG1, DSG3, DTYMK, DUOXA1, DUSP26, DUSP29, E2F3, EBF2, EDNRB, EEPD1, EFHC2, EGF, EGR4, EID2, EIF3I, ELF5, EMG1, ENO4, ENTHD1, EPHA10, EPHB1, EPOR, EPS8L1, EPX, ERAS, ERICH5, ESPL1, EYA4, F11, F9, FABP4, FADS3, FAM107A, FAM135B, FAM151A, FAM162B, FAM187B, FAM216B, FAM221A, FAM241B, FAM47E, FAM81A, FASLG, FAXDC2, FBLL1, FBN3, FBXO36, FBXO4, FBXO43, FBXO47, FCRLA, FGF5, FGF8, FGF9, FGFBP3, FHL5, FICD, FLVCR2, FMN1, FMO1, FMO2, FOXG1, FOXN1, FOXN4, FSTL4, FTCD, GABRR1, GADD45G, GALNT14, GALP, GARIN4, GBX2, GCGR, GCK, GCNT7, GCSAM, GDF1, GDF6, GFI1B, GFY, GH1, GHRL, GJC3, GLIS2, GLRB, GLYAT, GPAT2, GPC5, GPD1, GPR119, GPR151, GPR22, GPR6, GRAMD2A, GRIK2, GRIN3A, GSTM1, GTSF1, GTSF1L, GYPA, GYS2, GZMB, H2AC12, H4C1, HECW1, HELT, HEMK2, HLA-A, HMX1, HOXB13, HOXC13, HPX, HS3ST6, HSPB9, HTR1A, ICAM5, IDO2, IFI6, IFNW1, IGDCC3, IGLL5, IL1RAPL2, INCENP, INHA, INSL6, INSYN2A, INTS2, IQCF5, IRF3, IRX6, ISL1, ITGAD, ITPR3, JAKMIP2, KANSL1L, KAZALD1, KCNG2, KCNJ4, KCNK17, KCNMB2, KCNMB4, KCTD19, KCTD8, KDM4D, KIF5C, KL, KLB, KLHL1, KLLN, KRT82, KRT83, LAMC2, LBX2, LCAT, LCMT1, LDHC, LDLRAD2, LEMD1, LENEP, LGALS12, LHCGR, LHFPL4, LHX2, LHX9, LIAT1, LIMCH1, LIN7A, LINGO2, LIPE, LIPT1, LIX1, LRP1B, LRRC15, LRRC46, LRRC49, LRRTM2, LRRTM3, LRTM2, LSMEM2, LVRN, LY6G5C, LYZL4, MAG, MAGEA10, MAK, MAP1LC3C, MAP6D1, MATN3, MCCD1, MCM4, MCMDC2, MCOLN3, MEF2B, METTL16, MID2, MIGA1, MORC1, MORN1, MPC2, MRAP2, MSANTD1, MSTN, MT-ND1, MT-ND4, MT-ND5, MT-ND6, MUC15, MYCBPAP, MYH13, MYH3, MYH7, MYL3, MYLK2, MYMK, MYMX, MYO18B, MYO1H, MYOM3, MYRIP, NBPF6, NCCRP1, NECAB1, NEIL1, NEK1, NELL2, NEUROD1, NFE2, NGF, NHEJ1, NKIRAS1, NKX1-2, NMI, NNAT, NPAS1, NPPB, NPSR1, NPY1R, NR0B1, NR2E3, NRG2, NRG4, NRK, NRN1, NRSN2, NRXN3, NSUN5, NT5DC1, NUDT11, NUDT17, NUTM2B, OC90, OGDHL, OLIG3, OMG, ONECUT1, OR1E1, OR1K1, OR2A1, OR2A5, OR2AE1, OR2H1, OR51G2, OR52D1, OR6N1, OR7D4, OSTN, OVGP1, PAH, PAX4, PCDHB5, PDE4DIP, PDE6G, PDE6H, PDIA2, PDILT, PEBP4, PEG3, PGC, PHACTR3, PHETA1, PIGZ, PKIA, PLA2G2A, PLA2G4E, PLCE1, PLD6, PLEKHD1, PLIN1, PNMA5, PON3, POU2F1, POU2F3, PPARG, PRAME, PRMT8, PROCA1, PRPH2, PRRT1B, PRSS33, PRXL2B, PSG6, PSMD11, PTAFR, PTH, PTPN5, QRFPR, R3HDML, RAB33A, RAB44, RADX, RASAL1, RBM44, RBP4, RDH16, RELL2, REN, RERGL, RGS11, RGS13, RGS22, RHCE, RIBC2, RIMBP3, RIPPLY3, RNF145, RNF168, RNF207, ROPN1L, RPE65, RSKR, RSPH10B, RSPH4A, RSPH6A, RSPH9, S100A1, SCGB1A1, SCGN, SCNN1B, SCP2D1, SERPINB11, SERPINC1, SERPINE3, SERPINI2, SFR1, SFTA2, SHOC1, SIGLEC10, SIX1, SIX4, SLC12A3, SLC22A16, SLC24A1, SLC25A2, SLC26A5, SLC35D3, SLC45A1, SLC4A5, SLC5A12, SLC5A5, SLC6A16, SLC7A3, SLITRK4, SMC4, SMIM1, SMIM17, SNORC, SPAG11B, SPAG4, SPART, SPATA25, SPATA3, SPDYA, SPINK9, SPMIP6, SRMS, SRY, SSMEM1, SSUH2, SSX2IP, ST6GALNAC5, STS, STYK1, SULT1A1, SYCE2, SYNE3, SYPL2, SYT10, SYT13, SYT8, TAC4, TAS2R1, TAS2R16, TBR1, TBX15, TCEAL2, TCEAL7, TCEAL9, TCP11, TECTB, TEKT1, TERB2, TEX12, TEX26, TEX29, TFAP2A, THAP1, TIGD2, TIGD3, TM4SF19, TMEM102, TMEM108, TMEM132C, TMEM169, TMEM17, TMEM190, TMEM202, TMEM233, TMEM256, TMEM81, TMEM86B, TMIGD3, TMPO, TMT1B, TNNC1, TNNT3, TNR, TP53TG5, TPX2, TRABD2A, TRDN, TREM2, TRIM50, TRNAU1AP, TRPV1, TSGA10IP, TTC16, TTC36, TUBA8, UCP2, UCP3, UNC45B, UNC93A, UPK3BL1, UPP2, UTS2R, VAC14, VAX2, VPREB3, VSNL1, VTN, VWA3A, WDR87, WDR93, WNT10A, WNT2, WNT3, WNT5B, WNT8A, WT1, XAF1, ZAN, ZFP42, ZG16, ZNF17, ZNF615, ZNF705D, ZNF789, ZNF79, ZP3, ZZEF1

Column: LABT_A_2295931_SM2354.xlsx-MS_profile_3-Unnamed_9
Genes (689): A4GNT, AARS1, ABCA1, ABCB1, ABCC4, ABCC9, ABCG4, ABHD12B, ACOT12, ACP3, ADAMTS12, ADAMTS17, ADAMTS3, ADAMTS7, ADCY6, ADCY8, ADGRE3, ADGRG6, ADH7, AFG2B, AGAP1, AGBL1, AGR2, AHRR, AKNAD1, ALAS2, ALX4, ANKRD22, ANKRD50, ANKRD6, ANKS1B, ANTXRL, ANXA1, AOX1, APC2, APOB, APOC3, APOL2, AQP5, ARFGEF3, ARG1, ARHGEF10, ARMCX6, ARPC3, ARSL, ASCL2, ASCL5, ASPH, ASPN, ATP10B, ATP1B1, ATP8B1, ATRNL1, BATF2, BCL2L15, BEND6, BHLHE23, BICC1, BMAL2, BMP2, BPI, BPIFC, BPNT2, BTBD8, BTN1A1, C10orf62, C5, C6orf132, C8orf88, C9, CA5B, CACHD1, CACNA1B, CACNA1S, CACNG1, CACNG7, CALHM4, CALN1, CAMK2N2, CAMKV, CAPN9, CAPS2, CARNS1, CASK, CBARP, CBR1, CCDC110, CCDC184, CCDC190, CCL11, CCL8, CCNE1, CCNO, CCNT1, CD163, CD300LB, CDC42BPA, CDC50B, CDCP1, CDH18, CDH5, CDHR3, CDK5R2, CDKN1A, CDNF, CEP112, CEP295, CEP70, CFAP210, CFAP221, CFAP276, CFAP43, CFAP73, CFAP74, CFI, CHAT, CHORDC1, CHRNA6, CHST4, CIMAP1C, CIMAP1D, CIMIP7, CLCA1, CLDN22, CLEC4A, CLEC5A, CLECL1, CNGB1, CNNM1, CNTN5, COL12A1, COL15A1, COL1A1, COL1A2, COL4A5, COL5A1, COL5A2, COL6A3, CPEB1, CPLX4, CPS1, CRABP2, CREB3L3, CSF2RA, CSMD3, CSPG4, CSTA, CTHRC1, CTSL, CUBN, CXCL8, CXCR2, CYP2C18, CYP2J2, CYP39A1, CYP4F3, DBH, DBX2, DCAF12L2, DCHS2, DDX60, DEDD2, DEFB104A, DENND11, DGKB, DGKH, DIO1, DLK1, DMBT1, DMRT2, DNAI1, DNASE1L2, DOCK1, DPPA5, DRC7, DSG2, DST, DUOX1, DUSP8, DZIP1L, ECM2, EGFL6, EML5, EMP1, ENO3, ENTPD5, EPB41L4B, ERC2, ERICH6, ERO1A, ESR2, F11R, FABP2, FADS1, FAM110C, FAM111B, FAM114A1, FAM161B, FAM170A, FAM177B, FAM227A, FAT1, FBLN7, FCAR, FER1L5, FER1L6, FERMT1, FFAR3, FGD4, FGF11, FGF12, FGFR2, FNBP1, FREM1, FRRS1, FRY, FSBP, FTH1, FZD1, FZD4, FZD5, FZD6, G6PC1, GAD1, GALNT3, GALNT5, GALNT8, GARIN1B, GBP2, GCSAML, GDPD2, GFPT1, GHRHR, GIPR, GJC2, GJD3, GLB1L, GLB1L2, GLDN, GLYAT, GLYATL2, GNA11, GNAL, GNAQ, GNRH2, GPC4, GPC6, GPR153, GPR173, GPR21, GPR3, GPR63, GPT2, GRAMD2B, GREB1L, GRHL2, GRIA1, GRID2, GRIN1, GRIP1, GRM8, GTF2H3, GVQW3, H2AC25, HAO2, HAS1, HBB, HBM, HCRTR1, HERC1, HES4, HHAT, HMGCR, HMGCS2, HOOK1, HOXA2, HOXB4, HOXC6, HOXD13, HPGDS, HS3ST5, HSPG2, HTR1B, HTR1F, HTR2B, HTR4, HTR6, HYAL1, HYAL4, IFFO2, IFITM1, IFNL1, IFNW1, IGHMBP2, IL21, ILDR1, ILDR2, INHBA, INPP4A, INSYN1, IQCN, ISM2, ITGA6, ITGA7, ITGA9, ITGB4, ITLN2, JSRP1, KASH5, KATNAL2, KCNB2, KCNF1, KCNH3, KCNH6, KCNJ12, KCNJ16, KCNJ2, KCNJ6, KCNK13, KDELR3, KERA, KIAA1549L, KIF19, KL, KLF5, KLHDC7A, KLHDC8A, KLHL38, KLHL41, KLKB1, KRAS, KRT222, KRT23, KRT40, LAMA3, LCA5, LCMT1, LCT, LDLR, LDLRAD1, LEFTY2, LGALS7, LGR4, LILRA2, LIPG, LMNTD1, LPAR3, LRATD1, LRCH2, LRIT3, LRRC38, LRRC3C, LRRC4C, LRRC52, LRRIQ1, LRRN3, LSAMP, LY75, LYPD4, LYPD8, MAGEA10, MAGEL2, MANBAL, MAP1B, MAP3K6, MAP4K3, MAP7, MAPK6, MARVELD2, MBOAT1, MCTS1, MDGA2, MECOM, METTL24, MFAP3L, MGAT4C, MIA, MICB, MMP17, MMP3, MMRN1, MOB3B, MOGAT1, MOGAT2, MPL, MRGPRF, MRPL33, MS4A12, MSANTD2, MTCL3, MTMR7, MTTP, MUC12, MXD1, MXRA5, MYADML2, MYCN, MYH1, MYO19, MYO5B, MYO6, MYO7A, MYOZ1, MYRF, NAALAD2, NAALADL2, NAP1L3, NBPF6, NCMAP, NDUFA2, NEK5, NET1, NETO1, NEUROG2, NHLH1, NHLRC1, NID2, NODAL, NOTUM, NOX4, NPAS4, NR3C2, NRL, NRP1, NTMT2, OCSTAMP, OLFM4, OLFML1, OLFML2B, OPRL1, OR10A3, OR2S2, OR2Y1, OR3A1, OR7A17, OTOP1, OTOP3, OTOR, OXCT2, P4HA1, PAFAH2, PAIP2B, PALM2AKAP2, PARD6B, PATJ, PCDH1, PCDH15, PCDH17, PCDH18, PCDHA10, PCDHB2, PCDHB5, PCDHGA2, PCDHGA4, PCDHGA6, PCDHGA8, PCDHGB1, PCDHGB2, PCDHGB4, PCSK9, PDE6A, PDE8B, PDPR, PDX1, PEAK1, PERM1, PERP, PEX5, PHF24, PHKA2, PIEZO2, PIGR, PKP1, PLA2G3, PLA2R1, PLAU, PLEKHA5, PLOD2, PLPPR1, PNLIPRP3, POLA1, POLE, POLR2L, POSTN, PPFIA4, PPFIBP1, PRDM16, PRDM2, PRKAR2A, PRLR, PROK2, PROKR2, PRR11, PRRG4, PRSS35, PRSS55, PSCA, PSEN1, PSTK, PTN, PTPRF, RAB39A, RADIL, RAPH1, RASEF, RASSF6, RAX2, RBM11, RDM1, RETN, RFK, RFX7, RGS5, RGS6, RGS9BP, RHAG, RHCG, RIMS4, RIPOR3, RIPPLY2, RNASE12, RNF182, RNF186, RNF43, RORB, ROS1, RPS4X, RPS6KA6, RTL10, RTP1, RXFP1, RXFP3, SACK1A, SACK1B, SALL4, SAMD10, SAP30L, SARDH, SCCPDH, SCN2A, SCN9A, SCRT2, SDR42E1, SELENOP, SEM1, SEMA3D, SEMA6A, SERTAD4, SFRP2, SH3PXD2A, SHC3, SIDT1, SIGIRR, SLC12A4, SLC16A12, SLC16A9, SLC22A2, SLC22A4, SLC24A4, SLC25A41, SLC26A7, SLC28A1, SLC30A1, SLC30A10, SLC30A4, SLC30A9, SLC31A1, SLC35F5, SLC35G2, SLC38A4, SLC44A5, SLC52A3, SLC6A17, SLC7A14, SLC7A3, SLC9A2, SLCO4A1, SLFN14, SMAD1, SOWAHC, SOX1, SOX11, SOX13, SOX2, SOX21, SPACA4, SPATA22, SPATA31E1, SPATS1, SPINK5, SPTSSB, SRXN1, SSTR3, SSTR5, STARD4, STC2, STEAP1, STEAP2, STON2, SUSD1, SYCP3, SYNE1, SYTL4, TAAR1, TACR2, TBC1D14, TBC1D2, TBC1D8B, TC2N, TCAF2, TCF24, TDRKH, TEKT3, TENT5A, TEX15, THNSL2, THSD4, TIAM2, TLCD2, TLN2, TLR3, TMEM132D, TMEM181, TMEM198, TMEM25, TMEM40, TMEM45A, TMEM74B, TMEM95, TNFRSF12A, TNNI3K, TOB1, TRIM34, TRIM40, TRPA1, TRPC6, TRPV6, TSHZ3, TSPAN12, TSPAN18, TSPYL1, TTC23, TTC24, TTC6, TTLL2, TTLL7, TTN, TUBAL3, TXNDC2, UBXN10, UGT1A3, UNC5CL, UNC79, UPK3A, UQCRC2, USP53, VAMP1, VNN1, VNN2, VSIG10, WDR17, WDR31, WFDC1, WNK3, WNT1, WSCD2, XIRP1, YES1, YJEFN3, ZBTB8A, ZBTB8B, ZC2HC1C, ZFHX4, ZFYVE28, ZNF177, ZNF185, ZNF211, ZNF286A, ZNF33B, ZNF385D, ZNF404, ZNF500, ZNF510, ZNF57, ZNF599, ZNF613, ZNF835, ZPLD1, ZXDA

Column: LABT_A_2295931_SM2354.xlsx-MS_profile_4-Unnamed_9
Genes (281): AADAT, ABO, ACER1, ACMSD, ACSBG2, ADGRE2, ADRB1, ADRM1, AHSG, ALOX15B, ALX1, ANHX, ANO6, APOE, AQP4, ARMH2, ASAP1, ATP6V1B1, AURKA, AWAT2, BCL2L10, BMP15, BNC1, BRICD5, BTBD16, BTNL9, C16orf95, C19orf67, C1orf87, C22orf39, C5orf52, C6orf58, C9orf57, CALHM3, CATSPERB, CCDC13, CCDC148, CCDC70, CCL3, CCT8L2, CD36, CD46, CENPP, CES5A, CFAP144, CFAP251, CFAP263, CFAP65, CHRNA2, CLDN34, CLEC1B, CLPSL2, CLU, CNMD, CNTF, CNTN6, COG2, COL10A1, CPLX3, CPQ, CRYBA2, CST9, CXCR6, CYP1A1, CYP1A2, CYP4X1, DDI1, DEFB124, DHRS7C, DLK2, DNAH11, DOCK5, DOK5, DRC11, EDF1, EFHB, EYS, FATE1, FBXO27, FGF3, FIBCD1, FOS, FOXI1, FOXR2, FXYD2, GABRG3, GCM1, GHRH, GIMAP2, GLB1L2, GLIPR1L1, GLT1D1, GNG13, GP1BA, GP5, GPIHBP1, GPR26, GPR32, GPR87, GPX3, GRM6, GSG1, GSX2, GTF2H5, H2AB2, HEATR4, HOXA13, HOXD11, HRG, IER2, IGFBPL1, IGLL5, IL11, IL17RE, INSYN2B, IQCF1, IRX1, ITIH1, ITIH3, KCNA4, KCNAB3, KCNK16, KCNS2, KIF6, KIR2DL4, KLF17, KLRD1, KLRG2, KRT14, KRT17, KRT28, KRT36, KRT83, KRT84, LIN28B, LIPI, LIPN, LRRC2, LRRIQ4, LY6D, LY6G6C, MAGEB16, MAP2K1, MARF1, MATN1, MED29, MGME1, MMP27, MOG, MROH8, MS4A15, MUC6, MYF6, MYO3B, MYOC, NCR3, NDUFS2, NEUROD6, NOBOX, NOTO, NPVF, NR5A1, NTRK2, NUP210L, NUPR1, NXF3, OBSCN, ODC1, OPTC, OR11H12, OR13A1, OR1A1, OR2B11, OR2B2, OR2D3, OR2G6, OR2W3, OR4F21, OR5AU1, OR5V1, OR6K3, OR6Y1, OR7C2, OR8S1, ORM1, OVCH1, OXT, PADI1, PATE2, PCDHA2, PCDHGB7, PEX39, PFN4, PGR, PIERCE2, PILRB, PLA2G2F, PLAAT1, PLCXD3, PMCH, PNOC, POP7, POU3F2, PPIE, PPP3R2, PRDM13, PRG3, PRKX, PROP1, PRR32, RBMS3, RBP7, RGSL1, RNASE4, RNF133, ROPN1, RP1, RPL4, S100A5, SCEL, SCGB2A2, SEBOX, SEC14L5, SERPINB3, SHCBP1L, SIAH3, SLC17A1, SLC23A3, SLC24A5, SLC26A9, SLC36A3, SLC38A3, SLC7A7, SLCO6A1, SMARCAL1, SMKR1, SNCB, SPACA3, SPATA31D1, SPEF1, SPESP1, SPMIP8, SPMIP9, SPO11, SPTBN5, SRARP, SRP72, ST8SIA5, ST8SIA6, STAC3, STAMBP, SUCO, TACR3, TBATA, TBX5, TCHHL1, TFAP2C, TGIF2, THEM5, TMEM52, TMOD4, TNNI1, TOP6BL, TRIM60, TSPAN10, TSPO2, TSSK1B, TTC23L, UBL4B, VASH1, VWA5B1, VWCE, WFDC2, XPO5, ZAR1L, ZC2HC1B, ZC3H12B, ZCWPW2, ZNF677, ZNF836, ZYG11A

Column: LABT_A_2295931_SM2354.xlsx-MS_profile_5-Unnamed_9
Genes (1039): A1BG, A2M, ABAT, ABCA3, ABCC1, ABCC4, ABCG2, ABI3BP, ABTB2, ACKR1, ACKR3, ACKR5, ACOD1, ACSL4, ACSM5, ADAM10, ADAM28, ADAM9, ADAMTS14, ADAMTS4, ADAMTS8, ADAMTSL4, ADCY3, ADGRE2, ADGRF1, ADGRF3, ADGRL1, ADIPOQ, ADM2, ADPRH, AFAP1, AFG2A, AGO1, AHDC1, AHNAK2, AKAP11, AKAP13, AKAP7, AKAP9, ALDH1L2, ALKAL1, ALPK2, AMD1, AMOTL1, ANGPT2, ANK3, ANKRD1, ANKRD60, ANKRD66, ANO5, ANXA4, AP5S1, APOA4, APPL1, AQP3, AR, ARAP2, ARG2, ARHGAP10, ARHGAP20, ARHGAP23, ARHGAP31, ARHGEF38, ARID5B, ARL13B, ARSA, ARSF, ASAP1, ASB9, ASIC2, ATL3, ATMIN, ATP10A, ATP10D, ATP11A, ATP1A2, ATP8A1, ATP8B2, ATP9B, ATXN1, AUTS2, AXIN2, AZU1, B3GNT5, BACH1, BCAS1, BCAS3, BCL11B, BCL2, BDKRB1, BECN2, BEND2, BFSP1, BGN, BIRC6, BLOC1S3, BLOC1S5, BLTP1, BMP8B, BPTF, BSG, BSN, BSND, BTLA, BTN1A1, C15orf62, C1R, C1S, C20orf96, C2CD2, C2CD4D, C3, C3orf62, C7, CA1, CA10, CA2, CABP5, CACNA1C, CACNB2, CACNB4, CAD, CADM2, CAMK2D, CAMSAP2, CAPZA2, CATSPERE, CAVIN4, CBL, CBS, CC2D2B, CCDC183, CCDC60, CCDC63, CCN5, CCND2, CCNYL1, CCPG1, CCR8, CCR9, CD109, CD160, CD163, CD163L1, CD1B, CD1D, CD1E, CD200R1, CD207, CD226, CD28, CD300LB, CD3D, CD59, CDH11, CDH20, CDHR4, CDKL5, CDON, CDV3, CDX4, CEACAM5, CEMIP, CEMIP2, CFAP46, CFAP47, CFAP54, CFAP77, CGNL1, CHI3L1, CHI3L2, CHIA, CHN1, CHN2, CHODL, CHRM1, CHRM2, CHRM3, CHUK, CKAP4, CLC, CLDN20, CLEC12A, CLEC14A, CLEC3A, CLEC4D, CLEC4E, CLIP1, CLN5, CLNK, CLOCK, CLRN1, CLTC, CMTM2, CNNM3, CNTNAP3, CNTNAP4, COL16A1, COL18A1, COL21A1, COL25A1, COL8A1, COL8A2, COMMD6, CORO1B, COX6C, CPA6, CPXM1, CRACR2A, CREBBP, CRISP1, CRISP2, CRTC3, CRYBB3, CSF2RB, CSF3, CSMD2, CSRNP2, CTDSP2, CTDSPL, CTR9, CTRC, CUBN, CWH43, CYP1B1, CYP26A1, CYP26B1, CYP26C1, CYP2C18, DBR1, DCAF16, DCC, DCLK1, DCLRE1C, DCST2, DCSTAMP, DDR2, DDX3X, DEFB105A, DENND4A, DENND5B, DGKG, DIAPH1, DIP2B, DIPK2B, DISC1, DKK4, DLG5, DLL4, DLX2, DMKN, DNAH3, DNAH5, DNAH9, DNAI3, DNAJA2, DNAJB8, DNAJC28, DNTT, DOCK9, DPP6, DSC1, DUOX2, DYDC2, DYNC2H1, E2F5, EAF1, ECM1, ECT2, EDAR, EDN2, EFNB2, EFR3A, EGFR, EIF2AK2, EIF4EBP2, ELAPOR1, ELL2, ELMO2, ELOVL4, EN2, ENPP2, ENPP6, ENTPD4, EOGT, EPAS1, EPCIP, EPM2AIP1, EPN3, EPSTI1, ERAP2, ERP27, ESCO2, ESRP1, ETV3, EZH1, F10, F8A1, FABP1, FAM110D, FAM111A, FAM124A, FAM133A, FAM13A, FAM151B, FAM184B, FANCC, FANK1, FAP, FAT4, FBP2, FBXO32, FBXW10, FGF10, FGF19, FGF2, FHL2, FIBIN, FJX1, FLRT2, FLT3, FLVCR1, FN1, FNDC1, FOLR1, FOXD1, FOXE3, FOXJ1, FOXJ2, FPGT, FREM3, FRMPD3, FRMPD4, FRY, FTO, FYCO1, GABRA1, GABRA2, GABRB1, GAD2, GALNT10, GARIN3, GAS1, GASK1A, GATAD2B, GBP6, GC, GCNT2, GCNT4, GDAP2, GDNF, GDPD4, GGTA1, GIPC3, GJB6, GLB1, GLS, GML, GMPPB, GNA15, GNAT1, GNAT3, GNGT1, GNPAT, GOLIM4, GP1BB, GP6, GPATCH2L, GPR141, GPR15, GPR155, GPR161, GPR174, GPR183, GPR33, GPR35, GPR37, GPR65, GPRC5D, GPRC6A, GPRIN3, GPX2, GPX5, GRB14, GRID1, GRIN2C, GRK5, GRM4, GRM7, GSC2, GTF2A1L, GTF3C1, GUCY1A1, GUCY2D, GZMH, H2BC12, HAPSTR1, HDX, HECW2, HELB, HERC3, HIF1A, HIF3A, HIGD1C, HK2, HMGCS2, HOMER2, HOXA3, HOXA6, HOXD8, HPN, HRH1, HRK, HRNR, HS6ST1, HSP90AA1, HSPB3, HTR3C, HTR7, IFI44, IFIT5, IFITM1, IFITM10, IFITM5, IFNW1, IGDCC4, IGF2R, IGFBP4, IGSF10, IGSF3, IGSF9B, IHO1, IKZF4, IL12RB2, IL13RA1, IL13RA2, IL17C, IL17RD, IL18R1, IL18RAP, IL1B, IL1R1, IL1R2, IL20, IL22, IL23A, IL2RA, IL33, IL6ST, IL7, IL9, INPP4B, INPPL1, IPO11, IREB2, IRF2BPL, ITGA1, ITGA2, ITGA5, ITGA8, ITGAV, ITGB3, ITGB8, ITLN2, ITPRIPL2, JADE1, JADE3, JARID2, JAZF1, KATNIP, KCNA2, KCNAB2, KCNB1, KCNC2, KCNH1, KCNJ15, KCNK6, KCNT1, KCTD14, KDM2B, KDM6A, KHDC3L, KIAA0232, KIAA1210, KIAA1549, KIRREL1, KLF12, KLHL13, KLRF1, KPNA1, KRABD3, KRT25, KRT74, KRT83, KRTAP10-6, L3HYPDH, LALBA, LAMP2, LANCL3, LCLAT1, LCMT1, LECT2, LGALS7, LHX1, LIF, LILRB3, LIMD1, LMO1, LMOD3, LNPEP, LOX, LOXL4, LPO, LRBA, LRCH1, LRG1, LRIG1, LRIG2, LRIT1, LRP12, LRP2, LRRC3, LRRC8C, LRRK2, LTB4R, LTB4R2, LTBP1, LTBP2, LTF, LY6K, LYPD3, LYPD6, LYPD6B, LYZ, MACF1, MAF, MAMSTR, MAN1A2, MAP1A, MAP3K8, MCC, MCIDAS, MDFI, MDFIC, MDN1, MED1, MEDAG, MEF2A, MELTF, MEOX1, METTL15, METTL25, MEX3C, MGAM2, MGAT5, MICAL3, MID2, MIGA1, MKX, MLLT6, MMP12, MMP13, MMP7, MMP9, MORN1, MOS, MPEG1, MPO, MPZL3, MS4A14, MS4A8, MSH4, MSN, MTFR2, MTMR1, MTR, MTUS1, MUC16, MUC5AC, MX2, MYADM, MYBPC1, MYBPH, MYD88, MYH15, MYH2, MYL5, MYO16, MYO1G, MYO3A, MYOCD, MYOF, N4BP1, NANOS1, NAP1L2, NBEA, NCOA1, NCOA2, NCOA3, NDST3, NEB, NEDD4, NEGR1, NEU1, NEXN, NFE2L3, NFKB1, NFKBIZ, NGFR, NHS, NIN, NLRC5, NLRP13, NMRAL1, NOD1, NOD2, NOMO1, NOS2, NOTCH2, NOTCH4, NPFF, NPHS2, NPPC, NPY4R, NR2C2, NTM, NTRK1, NUP62, NXPE2, OAZ3, OFD1, OPRD1, OR10A3, OR10H1, OR10J1, OR10J5, OR13H1, OR4K2, OR4K3, OR51D1, OR51E1, OR51V1, OR52A5, OR52B4, OR52D1, OR52I2, OR6C3, ORAI2, ORC3, OSMR, OTOR, OTUD7A, P4HA3, PA2G4, PABPC5, PAN3, PAPLN, PAPSS2, PARD3, PARP4, PCDH11X, PCDHA1, PCDHB6, PCDHGB5, PCDHGB6, PCMTD2, PDE3B, PDE4B, PDE4D, PDE4DIP, PDSS2, PDZRN3, PET117, PFKFB3, PGF, PGLYRP3, PHC3, PHF21A, PI3, PID1, PIEZO1, PIK3AP1, PIK3C2A, PIWIL2, PIWIL3, PJA2, PKD1L2, PKD2, PKHD1, PKP2, PLA2G5, PLAC8, PLAGL1, PLCD4, PLCG1, PLCL1, PLD5, PLEKHH1, PLXNA3, POFUT3, POPDC1, POPDC3, PORCN, POU1F1, PPBP, PPIF, PPP1R11, PPP1R16B, PPP1R3G, PPP2R5E, PPP4R4, PPP6R1, PPRC1, PRKD2, PRKD3, PRKX, PRM3, PROC, PROKR1, PROX2, PRR29, PRRX2, PRSS38, PRSS54, PRUNE2, PSAPL1, PTCHD1, PTCHD3, PTEN, PTGES, PTGFRN, PTPRA, PTPRC, PTPRH, PTPRO, PTPRQ, PVALB, PWWP3B, PYGL, QRICH2, RAB27A, RAB32, RAB5B, RAB7B, RAD54L2, RALGAPA1, RALGAPA2, RALGDS, RAPGEF6, RASSF5, RCVRN, RDX, RESF1, REST, RFX4, RGS17, RGS7BP, RHBDL2, RHEX, RIMS1, RNF114, RNF128, RNF141, RNF149, RNF213, RNF24, ROBO1, RPL11, RRH, RSBN1L, RSPO2, RTL9, RTN3, RUBCN, RYR2, RYR3, S100A12, S100A8, S100A9, S1PR1, S1PR4, SAA2, SAA4, SACS, SALL1, SALL2, SAMD4A, SBSPON, SCAPER, SCML4, SCN2A, SDK1, SDK2, SEC24A, SELENOI, SELENOT, SELP, SEMA4F, SENP2, SENP5, SEPTIN4, SERPINA1, SERPINB10, SERPINB2, SERPINB5, SERPINB7, SERPINB8, SERPIND1, SETBP1, SFMBT2, SFTPD, SGPL1, SH2D1B, SH2D5, SH3BGRL2, SH3BP4, SHANK3, SHD, SIGLEC1, SIRPA, SIRPB1, SLAMF9, SLC12A8, SLC14A2, SLC16A6, SLC17A2, SLC18A1, SLC19A2, SLC1A6, SLC22A1, SLC22A12, SLC22A14, SLC22A3, SLC25A24, SLC26A8, SLC28A3, SLC2A12, SLC30A7, SLC34A2, SLC35A4, SLC35B4, SLC38A1, SLC38A2, SLC39A2, SLC3A1, SLC45A3, SLC46A1, SLC4A1AP, SLC5A8, SLC6A16, SLC6A3, SLC7A3, SLC9A1, SMC1B, SMG8, SNAI3, SNAPC4, SNURF, SOCS5, SOFU1, SOX9, SP6, SPAG16, SPAG9, SPATA17, SPATA31A6, SPATA31F1, SPATA32, SPEG, SPHK1, SPINK2, SRD5A2, SREK1IP1, SRSF12, SRY, SSTR1, ST18, ST8SIA1, ST8SIA2, ST8SIA4, STAB2, STAC, STAT3, STAT5B, STIM2, STK26, STMP1, STON1, STXBP5, SULT1C4, SULT2A1, SYNC, SYT7, SYT9, TACC1, TACSTD2, TAF4B, TAF7L, TAGAP, TAP1, TARBP1, TARM1, TAT, TBC1D14, TBC1D20, TBCK, TBX19, TCERG1, TEAD1, TEAD3, TEKT4, TEKTL1, TES, TEX2, TEX22, TEX28, TF, TFAM, TFAP2B, TFAP2E, TGFA, TGM2, TGM3, TGS1, THADA, THBS1, THSD7B, THY1, TIMP1, TLE2, TLE6, TLK1, TLL1, TMED5, TMED7, TMEM121B, TMEM204, TMEM215, TMEM230, TMEM232, TMEM26, TMOD3, TMPPE, TMPRSS11A, TMPRSS12, TNC, TNFSF10, TNIK, TNRC6A, TNRC6C, TPBG, TPO, TPRG1, TRAM2, TRAT1, TRHDE, TRIM44, TRIM55, TRPC4, TRPC7, TRPM6, TRPS1, TRPV4, TRRAP, TSACC, TSHB, TSPYL2, TTC39B, TTF2, TTL, TTLL9, TVP23A, TYW1, UBD, UBE4A, UCMA, UCN, UFL1, ULBP1, ULBP2, UMOD, UNC5B, UNC80, UPK1B, URB1, USB1, USP24, USP32, USP36, USP37, UTS2, VASH2, VAV3, VCL, VEGFD, VIT, VTCN1, VWF, WDPCP, WEE2, WFDC5, WFIKKN1, WNK1, WNT7A, WNT9B, XCR1, XK, XPO6, XRRA1, ZBP1, ZBTB37, ZBTB4, ZBTB7A, ZC3HAV1L, ZFHX3, ZFP36L2, ZFP37, ZFP57, ZMAT4, ZMIZ1, ZNF157, ZNF215, ZNF226, ZNF267, ZNF292, ZNF318, ZNF366, ZNF37A, ZNF510, ZNF618, ZNF677, ZNF697, ZNF740, ZNF764, ZNF827, ZNRF4, ZSCAN21, ZSCAN4, ZSWIM5
